Paper: PMC11545758
Gene lists read by software from the paper's tables and supplementary files (Rummagene). Names were converted to human gene symbols, whatever the organism studied; row order is not kept.

Column: healthcare-12-02147.nxml-Table_1-Code_Name
Genes (9): C12orf57 C2 C3 C4A C5 C6 C7 PLAC8 SUPT20H
